Paper: PMC6409600
Source: Rummagene, which extracts columns of genes from supplementary tables. Genes are given as human symbols even where the study used another organism, and not in the table's order.

Column: genes-10-00077.nxml--Gene
Caption: with the expression levels of at least eight genes within the 100 kb distance (**Table 6**)  Association of studied variants with expression levels of genes located within 100 kb distance from the candidate functional SNPsSTARD3PGAP3rs12709365/rs13380815rs2313430/rs8067378IKZF3rs13380815/rs12709365rs8067378/rs2313430rs12946510ZPBP2GSDMBrs8067378ORMDL3rs4795397GSDMAPSMD3
Genes (8): STARD3 GSDMA ORMDL3 PSMD3 GSDMB ZPBP2 PGAP3 IKZF3
